Gene lists read by software from the paper's tables and supplementary files (Rummagene). Names were converted to human gene symbols, whatever the organism studied; row order is not kept.

Genes (7): ATP5PF, F2, F3, F5, F7, F8, F9
Column: v1.xml-Table_4-State

Paper: PMC13701374
